Paper: PMC8082280
Gene lists read by software from the paper's tables and supplementary files (Rummagene). Names were converted to human gene symbols, whatever the organism studied; row order is not kept.

Column: main.nxml--Unnamed_0
Caption: surprisingly found that fork protection is more than just the RAD51-loading step of HR (**Table 2**)  Role of Factors in homologous recombination or inter-strand cross link repair versus replication fork protectionATRBLMBRCA1-BARD1BRCA2CtIPDNA2EXD2EXO1FANCD2FBH1MRE11PALB2PARPPDS5RAD51RAD51 paralogsRAD52RECQL5RIF1-PP1RNF168SLX4WRN
Genes (20): RAD51C, BRCA2, REV1, RECQL5, XRCC3, PALB2, SETD1A, EXD2, ATRX, FANCB, FANCD2, RAD51, BRCA1, WRNIP1, ABRAXAS2, BOD1L1, PDS5B, RIF1, RNF168, XRCC2

Column: main.nxml--Factor
Genes (16): PALB2, EXO1, RAD52, RAD51, BLM, BRCA2, WRN, SLX4, EXD2, ATR, FBH1, FANCD2, DNA2, MRE11, RNF168, RECQL5
